Gene lists read by software from the paper's tables and supplementary files (Rummagene). Names were converted to human gene symbols, whatever the organism studied; row order is not kept.

Genes (62): ACP5, ACTB, ADA2, ADAR, AICDA, AIRE, AK2, AP1S3, AP3B1, APOL1, ARPC1B, ATM, BCL10, BLM, BLNK, BLOC1S6, BOD1L1, BRCA1, BRCA2, BRIP1, BTK, C1QA, C1QB, C1QC, C1R, C1S, C2, C3, C4A, C4B, C5, C6, C7, C8A, C8B, C8G, C9, CARD11, CARD14, CARD9, CASP10, CASP8, CD19, CD247, CD27, CD3D, CD3E, CD3G, CD40, CD40LG, CD46, CD59, CD70, CD79A, CD79B, CD81, CD8A, CEBPE, CR2, SERPING1, TNFAIP3, TRAF3IP2
Column: hs9-7-e845.nxml--Target_ID
Caption: In the ALPS-FAS/CASP10 group, 11 variants were known as pathogenic/likely pathogenic (Table **3**)  Genetic VariantsFASCASP10ARPC1BAIRESTAT3CTLA4/LRBAADA2 STAT3TNFRSF13CNLRC4LRBAIKBKGTNFRSF13BGBAFOXP3NEG

Genes (63): CENPS, CENPX, CFB, CFD, CFH, CFHR1, CFHR3, CFI, CFP, CHD7, CIITA, COLEC11, COPA, CORO1A, CSF2RA, CSF3R, CTC1, CTLA4, CTPS1, CTSC, CXCR4, CYBA, CYBB, DCLRE1C, DKC1, DNASE1, DNASE1L3, DNASE2, DNMT3B, DOCK2, DOCK8, ELANE, ERCC4, EXTL3, FAAP100, FAAP20, FAAP24, FADD, FAN1, FANCA, FANCB, FANCC, FANCD2, FANCE, FANCF, FANCG, FANCI, FANCL, FANCM, FAS, FASLG, FCN3, FOXN1, FOXP3, FPR1, G6PC1, G6PC3, GATA2, GFI1, GIMAP5, SLC35C1, TMC6, TMC8
Column: hs9-7-e845.nxml--Target_ID_1

Genes (61): FERMT3, HAX1, ICOS, IFIH1, IFNGR1, IFNGR2, IGLL1, IKBKB, IKBKG, IKZF1, IL10, IL10RA, IL10RB, IL12B, IL12RB1, IL17F, IL17RA, IL1RN, IL21, IL21R, IL2RA, IL2RG, IL36RN, IL7R, IRAK4, IRF8, ISG15, ITCH, ITGB2, ITK, JAGN1, JAK1, JAK3, KRAS, LACC1, LAMTOR2, LCK, LIG4, LPIN2, LRBA, LYST, MAGT1, MALT1, MAP3K14, MASP1, MASP2, MCM4, MEFV, MPL, MRE11, MTHFD1, MVK, MYD88, NBN, NCF1, NCF2, NCF4, NFKB2, NFKBIA, NFKBID, RNF31
Column: hs9-7-e845.nxml--Target_ID_2

Genes (61): NHEJ1, NHP2, NLRC4, NLRP12, NLRP3, NLRP7, NOD2, NOP10, NRAS, ORAI1, OTULIN, PALB2, PAX5, PGM3, PIK3CD, PIK3R1, PLCG2, PMS2, PNP, POLE, PRF1, PRKCD, PSMA3, PSMB4, PSMB8, PSMB9, PSTPIP1, PTPRC, RAB27A, RAC2, RAD51, RAD51C, RAG1, RAG2, RASGRP1, RBCK1, RFX5, RFXANK, RFXAP, RHOH, RNASEH2A, RNASEH2B, RNASEH2C, RNF168, RPL11, RPL26, RPL35A, RPL5, RPS10, RPS17, RPS19, RPS24, RPS26, RPS7, RPSA, RTEL1, RUNX1, SAMHD1, SBDS, SEMA3E, TNFRSF4
Column: hs9-7-e845.nxml--Target_ID_3

Genes (61): SERPING1, SH2D1A, SH3BP2, SLC29A3, SLC37A4, SLC46A1, SLC7A7, SLX4, SMARCAL1, SP110, SPINK5, STAT1, STAT2, STAT3, STAT5B, STIM1, STING1, STK4, STN1, STX11, STXBP2, TAP1, TAP2, TAPBP, TBK1, TBX1, TCF3, TCN2, TERT, THBD, TICAM1, TINF2, TLR3, TNFAIP3, TNFRSF11A, TNFRSF13B, TNFRSF13C, TNFRSF1A, TNFSF12, TPP2, TRAF3, TREX1, TTC7A, TYK2, UBE2T, UNC119, UNC13D, UNC93B1, UNG, USB1, USP1, VPS13B, VPS45, WAS, WDR1, WDR48, WIPF1, WRAP53, XIAP, ZAP70, ZBTB24
Column: hs9-7-e845.nxml--Target_ID_4

Genes (12): AIRE, ARPC1B, CASP10, FAS, FOXP3, GBA1, IKBKG, LRBA, NLRC4, STAT3, TNFRSF13B, TNFRSF13C
Column: hs9-7-e845.nxml--Gene

Paper: PMC9949771
